Paper: PMC3326523
Source: Rummagene, which extracts columns of genes from supplementary tables. Genes are given as human symbols even where the study used another organism, and not in the table's order.

Column: mmc4.pdf-2-Unnamed_0
Caption: studies, resulting in the determination of a total of 33 crystal structures of apo-BRDs (**Table S3**)  Document S1. Tables S3, S4, and S6–S9
Genes (10): ATAD2, CREBBP, BPTF, BAZ2B, ASH1L, EP300, CECR2, BRPF1, BRD9, KAT2A

Column: main.pdf-1-ASH1L; mmc5.pdf-1-ASH1L
Caption: Document S2. Article plus Supplemental Information
Genes (22): KMT2A, BRD7, KAT2A, BRWD3, BAZ1B, BRD1, CECR2, BAZ2B, BRPF1, PBRM1, BRD3, ATAD2, BAZ2A, CREBBP, BPTF, BRD4, BRDT, BAZ1A, BRD9, BRD2, EP300, BRPF3

Column: main.pdf-7-A5; main.pdf-7-A5_1; mmc5.pdf-7-A5; mmc5.pdf-7-A5_1
Caption: Document S2. Article plus Supplemental Information
Genes (29): ATP5PF, C12orf57, C3, C5, C2, CD80, BAG6, PRB3, UBA7, F7, C7, SEMA4D, ACKR2, C4A, C9, C6, F8, ARHGEF15, TWF1, DIO2, NDUFA2, CENPX, MAB21L3, F3, ENPP3, DIO3, F2, PLEKHM1, F5

Column: main.pdf-10-Unnamed_0; mmc5.pdf-10-Unnamed_0
Caption: Document S2. Article plus Supplemental Information
Genes (31): F8, NDUFA2, F7, C6orf47, MAB21L3, CD80, ARHGEF15, C3, C6, GPANK1, F5, C5, C7, PRB3, UBA7, BAG6, CENPX, CLIC1, MSH5, PLEKHM1, F2, ACKR2, DIO3, C4A, ATP5PF, C9, F3, SEMA4D, DIO2, C2, TWF1

Column: main.nxml--Protein
Caption: nuclear-scaffolding proteins (PB1), and the BET family (Muller et al., 2011) (Figure 1A and **Table 1**)  Human Bromodomain FamilyASH1LATAD2BAZ1ABAZ1BBAZ2ABAZ2BBRD1BRD2BRD3BRD4BRD7BRD8BBRD9BRDTBRPF1BRPF3BRWD3CECR2CREBBPEP300FALZGCN5L2KIAA1240LOC93349MLLPB1PCAFPHIPPRKCBP1SMARCA2SMARCA4SP100SP110SP140TAF1TAF1LTIF1αTRIM28TRIM33TRIM66WDR9ZMYND11
Genes (38): BAZ2B, BRD1, BAZ1A, CREBBP, TAF1, TRIM66, BRD9, ZMYND11, PHIP, BRD7, BRD3, SP110, KAT2A, BAZ1B, BPTF, SP100, BRPF1, SP140, SMARCA4, TRIM33, ATAD2, BRPF3, BRWD3, TRIM28, BRD4, SMARCA2, BAZ2A, BRWD1, TAF1L, CECR2, KAT2B, KMT2A, PBRM1, BRD2, ZMYND8, ASH1L, BRDT, EP300
